Paper: PMC8616140
Source: Rummagene, which extracts columns of genes from supplementary tables. Genes are given as human symbols even where the study used another organism, and not in the table's order.

Column: cells-10-03031.nxml--Sirtuin
Caption: [81,82]. SIRT4 shows ADP-ribosyl transferase activity [83,85] and SIRT5 acts as desuccinylase [86,87] (see **Table 1**)  NAD+ -dependent deacetylases SirtuinsSIRT1SIRT2SIRT3SIRT4SIRT5SIRT6SIRT7
Genes (7): SIRT1, SIRT6, SIRT2, SIRT7, SIRT3, SIRT5, SIRT4
